Paper: PMC3744488
Gene lists read by software from the paper's tables and supplementary files (Rummagene). Names were converted to human gene symbols, whatever the organism studied; row order is not kept.

Column: pone.0072434.s010.xls-Sheet1-Human_Ortholog-Gene_Symbol; pone.0072434.s010.xls-Sheet1-ENID
Caption: of 35 are evolutionarily conserved in humans, with many implicated in nervous system disease (**Tables S8**)  Human orthologs of the TFs identified and validated in C-I neurons (Table S6) are provided. (XLS)  Click here for additional data file
Genes (34): BACH1 BACH2 FOS FOSB FOSL1 FOSL2 FOXO1 FOXO3 FOXO4 FOXO6 GLI2 GLI3 HELT HIVEP1 HIVEP2 HIVEP3 IRX1 IRX2 IRX3 IRX4 IRX5 IRX6 MKX NFE2 NFE2L1 NFE2L2 NFE2L3 NR5A1 NR5A2 RFC1 YY1 YY2 ZFAT ZNF831

Column: pone.0072434.s011.xls-Sheet1-Human_Ortholog-Gene_symbol; pone.0072434.s011.xls-Sheet1-ENIDS
Caption: are evolutionarily conserved in humans, with many implicated in nervous system disease (Tables S8, **S9**)  Human orthologs of the TFs identified and validated in C-IV neurons (Table S6) are provided. (XLS)  Click here for additional data file
Genes (59): ARID3A ARID3B ARID3C ASH2L ATOH7 BACH1 BACH2 CARHSP1 CSDC2 FOS FOSB FOSL1 FOSL2 FOXO1 FOXO3 FOXO4 FOXO6 GLI2 GLI3 HELT HES2 HES3 HES5 HES7 HIVEP1 HIVEP2 HIVEP3 IRX1 IRX2 IRX3 IRX4 IRX5 IRX6 MKX MTTP NFE2 NFE2L1 NFE2L2 NFE2L3 NFKB1 NFKB2 NR5A1 NR5A2 PAX1 PAX9 POU2F1 POU2F2 POU2F3 RFC1 RUNX1 RUNX2 RUNX3 SKI SKIL YY1 YY2 ZFAT ZNF207 ZNF831
